Paper: PMC8907200
Source: Rummagene, which extracts columns of genes from supplementary tables. Genes are given as human symbols even where the study used another organism, and not in the table's order.

Column: 41598_2022_7744_MOESM4_ESM.xlsx-yellow_top5_TR_coeff_0_02-Unnamed_1; 41598_2022_7744_MOESM4_ESM.xlsx-yellow_top5_TR_coeff_0_02-Unnamed_3
Caption: Detailed features of suitable computed models for the 17 ERRα-activated genes are in Table **S4**  Supplementary Information 4
Genes (16): NOP2, GOT2, CHCHD10, MRPL35, CHCHD4, TOMM22, TOMM40, SINHCAF, CLPB, KAZN, GPR3, GRPEL1, CLUH, NDUFAF4, NUDT19, CELF1

Column: 41598_2022_7744_MOESM3_ESM.xlsx-Feuil1-Unnamed_1; 41598_2022_7744_MOESM3_ESM.xlsx-Feuil1-Unnamed_2; 41598_2022_7744_MOESM3_ESM.xlsx-Feuil1-Unnamed_3; 41598_2022_7744_MOESM3_ESM.xlsx-Feuil1-Unnamed_6
Caption: and 63/69 genes for the GEO-GSE58135 data in 28 BC cells (Fig. 1c, Table **S3**)  Supplementary Information 3
Genes (67): POP1, NOP2, ELK3, ZDHHC23, TMEM145, ETV4, PNO1, CA2, ACO2, TMEM120B, TOMM22, RPRD1B, ESF1, GTPBP4, ZNF768, GPRIN1, CDK5RAP1, KITLG, GOT2, KLHL18, NAB1, RBL1, NEU3, KAZN, LHFPL4, NFATC2, SAMD12, MRPL35, CELF1, BDH1, PHLDB2, PHACTR1, RAPGEF5, NALF2, PPM1E, CHCHD10, RAI14, DENND4B, PRR16, CSNK1G1, CCNY, NDUFAF4, SINHCAF, NUDT19, SNCAIP, CHCHD4, LMNB1, MADD, GTF3C4, TRMU, ESM1, GRPEL1, CLUH, ATP1A3, SCAMP5, OXNAD1, FTO, SAMD4A, MRPS25, FKBP4, CLPB, SLC25A12, GPR3, RUMY4, TOMM40, MCM3, SFXN1

Column: 41598_2022_7744_MOESM2_ESM.xlsx-Feuil1-Supplementary_Table_S2_Transcriptional_regulators_identified_by_principal_component_analysis_in_RNA-seq_data_of_breast_cancer_cell_lines
Caption: to the two datasets were pre-selected for model computation (Fig. 2a, b and Table **S2**)  Supplementary Information 2
Genes (491): MTA2, ZNF282, YEATS2, SOX13, USP22, UBE2N, ANP32A, ASH1L, ARID1B, ETS1, MED27, MEAF6, DOT1L, ZNF512B, DAXX, ZNF529, RERE, ZFP69B, ZNF491, ZNF292, TLE3, USF1, FOXN2, ZNF438, EPC2, ZNF527, ZNF652, PRDM1, EYA3, CCDC59, ZNF398, PRDM4, ARID1A, NELFB, GMEB1, NRF1, AHR, ZNF571, NFX1, ATAD2B, KLF7, NOC2L, STAT6, ZNF100, FHL3, WDR5, TFB2M, PRDM10, TAF5L, ZNF207, YWHAB, ERF, NFIL3, PYGO2, TAF11, NR2F6, ZNF841, FOSL1, RNF8, NFE2L2, MYBBP1A, PTTG1, INO80, HDAC9, SRF, MYBL1, ELL, ZNF845, ZNF134, ZNF496, JUNB, HIRA, MAML2, ZEB1, STRAP, TRIM27, CTR9, BTF3, SUFU, ZNF444, NCOA7, ITGB3BP, MAZ, TAF9B, ZNF71, WAC, HDAC2, ZSCAN29, TGFB1I1, LEO1, HDGF, ID2, ZNF24, TCF19, APEX1, SP1, GATA3, CNOT7, TBPL1, NFIC, DNTTIP2, GTF2A1, ZNF136, GTF3A, ILF2, ZFP28, SNAI2, SP100, ZFP91, PSIP1, ZNF345, ZNF28, BRD3, ZNF689, SPEN, SUV39H2, CDC73, ZNF669, CDC5L, ZNF607, ZNF182, SERTAD2, SUPT3H, UBTF, ANP32B, SOX12, ZNF146, CNOT6, KDM5B, DEK, NFKB1, ZNF329, ZNF467, NFATC1, ASXL1, TLE5, SSRP1, INO80E, AURKB, MED8, ZNF610, ZNF304, KAT2B, ZFP30, SNAPC2, UBE2B, WDR77, ZNF790, SAP18, ZEB2, EID1, E2F3, CBX3, FOXP1, SMARCD2, MEF2D, BBX, ZNF589, ZNF41, ATF5, ZKSCAN1, PA2G4, BCL9, ZNF461, ZSCAN32, ZNF551, ZNF17, BCLAF1, ZNF43, PML, ASXL2, NR2C2, ETV5, WWTR1, RREB1, BPTF, RTF1, TAF4B, ZNF264, ARID2, SNAPC4, STAT1, ZNF585B, ZNF217, ZNF552, XBP1, ZNF397, HSF1, ZNF382, ZNF764, ZBTB11, SMARCD1, CBX2, ZNF836, ZNF710, RLIM, RUVBL1, PBX1, EDF1, BRMS1, TRRAP, ZNF614, PAXIP1, UBE2A, MAFF, ACTL6A, JUND, ZNF557, MED6, TOX4, MTA1, BAZ1A, MEIS2, CREG1, WDR82, ZNF274, ZNF829, NELFE, ZNF493, PPRC1, HMGA1, ZNF587, E2F2, CTNNB1, PMF1, SETD7, ZBTB7A, ATF6, ZNF621, ZNF569, ZNF296, ZNF682, BAZ2A, ZNF530, ZBTB38, ELP3, TRIM24, ZNF181, SSBP2, KAT5, ZNF426, MAFG, ZNF646, ZNF500, KAT8, ZNF253, CENPA, NR4A1, ZNF79, RBBP5, SNIP1, GTF2E1, CTDSP1, KDM1A, ZNF593, CRTC2, ZNF441, OGT, EP400, PRRX1, PIAS4, REST, CDK9, UBP1, ZBTB6, ZNF674, ZNF236, SETD1B, ZNF629, ZNF205, HCFC1, FOSL2, FOXJ3, ZNF142, REPIN1, ZNF701, ZNF568, COPS2, CHTOP, CHD8, PHIP, FOXQ1, TSHZ1, ZNF45, ZSCAN26, ZNF777, CHAF1A, SETD3, HAT1, SOX11, EPAS1, ZNF362, ZFP82, CEBPG, PURB, SCAND1, FHL2, MBTD1, SAFB, ZNF408, ZNF25, RCOR1, ZNF174, TAF4, ZNF143, ZNF407, TRIM32, RYBP, BRPF3, ZNF429, ADNP2, NAB2, ZNF302, ZNF93, NR1H2, RARA, SAP130, SLC30A9, IRX3, NPAT, PREB, MEF2A, ZNF786, ZMIZ1, ZNF470, NPM1, DDX5, PATZ1, ZNF213, ZNF48, PHB1, ZNF227, CDYL, SUDS3, ABT1, RNF2, SIN3A, EAPP, KMT2D, CALR, ZSCAN20, PRPF6, BHLHE41, ETV1, TCEA1, ZNF416, ZNF599, GABPB1, ZNF708, RING1, ASF1B, TARBP1, ESRRA, ZNF430, DDX20, BMAL2, ZNF358, KLF10, ZNF415, SMARCA4, CDYL2, SREBF2, ZNF431, ZNF678, FUS, CEBPB, ENO1, H2AZ1, GTF3C4, GMEB2, ING3, NRBF2, ABL1, ACTR8, ZNF692, VPS72, MEN1, SUPT16H, CREBBP, HMG20B, ZNF335, E2F1, ZNF418, HP1BP3, ZNF546, BRCA1, CBX8, E4F1, BATF, JADE3, TEAD3, DHX9, ATRX, SETD1A, GMNN, BATF3, PQBP1, ZNF665, CTCF, KDM3B, ZNF32, ING2, GATAD2B, BRCA2, PBX4, RAN, MAML1, MLLT1, YY1, NUCLEOLIN, RBM14, TCF7L1, ZNF286A, ZNF44, NKX3-1, PEX14, MNAT1, TRIM16, SPDEF, SIRT3, CCNT1, ZNF528, ZNF543, RFX5, KLF16, NFIA, E2F4, PRMT6, ZNF570, ZNF566, MED29, MYBL2, ZBTB2, ADNP, NR3C1, SIRT6, TADA1, ZNF746, NAP1L4, ZNF583, ZFP14, ZNF383, SNAPC5, MXD4, JMJD1C, TCF3, REXO4, RFX3, ZNF254, SHOX2, ZNF576, ZNF709, JMY, MLXIP, ZNF668, ZNF420, ZNF439, BAZ1B, SKI, ZNF395, ZNF263, SOX4, ACTB, ZBTB7B, RUNX2, PHF12, ZNF85, RAD54B, DAPK3, DDX21, TFAM, DNMT1, RUVBL2, ARID4B, ZNF559, KAT6B, GTF2A2, ZNF627, ZBTB3, ZNF567, ZNF721, LDB1, THRAP3, KLF11, CNBP, MED30, HMGB3, MXD3, EZH2, CEBPD, ZNF367

Column: 41598_2022_7744_MOESM2_ESM.xlsx-Feuil1-Unnamed_1
Caption: to the two datasets were pre-selected for model computation (Fig. 2a, b and Table **S2**)  Supplementary Information 2
Genes (492): SAP18, JUNB, MED30, GTF3A, SOX11, GMEB1, GATA3, PRPF6, ZNF217, TRIM27, SAP130, SPEN, SETD7, ADNP2, ZNF701, CTNNB1, MED29, ZNF559, ZNF692, ZNF441, PREB, ZNF710, ZNF610, CREBBP, EAPP, ETV5, PTTG1, TGFB1I1, FOSL1, SMARCD1, ZSCAN20, ZNF438, MED27, RAN, MED6, E2F1, FOXN2, ZNF25, CDC73, ARID4B, ZEB1, NRF1, HMG20B, ZNF589, ZNF395, HDGF, ZNF493, PAXIP1, ZFP69B, SSRP1, PBX4, NR4A1, TCF7L1, NPM1, HDAC2, NFE2L2, ZNF552, SCAND1, ZNF576, BMAL2, HSF1, ZNF416, ARID1A, GTF3C4, LDB1, BCL9, HDAC9, SIN3A, ZNF512B, ZNF585B, ZNF646, ZNF674, ETS1, ZNF709, ZNF28, SP1, CHAF1A, ZNF665, TSHZ1, ZNF583, REXO4, ZNF678, ZNF213, KAT5, ZNF24, MLLT1, PMF1, CBX8, RBBP5, RARA, ZEB2, PIAS4, MED8, PPRC1, SNAPC4, CEBPB, TLE5, CCNT1, CDC5L, RUVBL1, UBE2B, ZNF569, ZBTB7A, ELP3, ZNF567, CBX3, NFIA, BRCA2, RFX5, ASH1L, ZNF528, ZSCAN29, MNAT1, SAFB, ANP32B, ZNF274, ATF5, ABT1, SERTAD2, DDX5, ZNF551, ZNF85, RUNX2, CNBP, RFX3, JADE3, H2AZ1, APEX1, DDX20, SETD1B, NR2C2, KLF10, SETD3, KAT8, ZNF652, ZNF689, ZNF444, ZNF629, SOX12, SMARCA4, SUFU, ZNF418, INO80, ZNF71, UBE2A, ZNF382, CDYL2, SLC30A9, MXD4, ZFP30, NFIC, HMGB3, ZNF397, ZFP82, JMJD1C, CTR9, ZNF627, SUPT3H, TARBP1, TOX4, SNAPC2, FHL2, RTF1, SKI, YY1, NFX1, SNIP1, RYBP, GTF2A2, PHF12, USF1, ZNF845, WAC, SNAPC5, ZNF329, KDM3B, TEAD3, CEBPG, IRX3, REST, CDK9, TRRAP, TFB2M, EPC2, ZNF829, NELFB, DOT1L, CRTC2, HMGA1, ZNF790, RCOR1, EDF1, DDX21, XBP1, ZSCAN26, ZNF264, PHB1, ZNF668, MAML1, ZNF430, MYBL1, ZNF93, KLF11, ZNF543, ARID1B, CEBPD, ZMIZ1, GMNN, TAF4, FOSL2, PRDM10, DNTTIP2, ZNF292, ZNF79, PYGO2, ZKSCAN1, USP22, LEO1, ZNF607, ZNF527, MEN1, HAT1, CALR, BRMS1, ZNF669, ADNP, BCLAF1, KDM5B, ATRX, HIRA, ZNF181, SUPT16H, DNMT1, ZNF345, SUDS3, ZNF358, RLIM, FUS, CTDSP1, ZNF205, ITGB3BP, MAFF, BAZ1A, COPS2, ZBTB3, ZNF32, ZNF593, MEF2D, CENPA, ATF6, ZNF426, ACTR8, EP400, NAB2, ZNF304, UBE2N, ZNF263, FOXJ3, MYBL2, ZNF491, CNOT7, ZNF841, ASXL2, DEK, TAF9B, PBX1, ZNF568, ZNF335, ZFP28, NCOA7, MAML2, GABPB1, NR2F6, ZNF367, ZNF408, TRIM32, ZNF530, ETV1, ZNF708, ZNF587, ZNF174, RREB1, ZNF407, INO80E, ERF, ASXL1, ZNF496, ZNF682, BBX, TAF4B, ZNF439, TRIM24, ZNF415, STRAP, NFIL3, EID1, ZNF786, GTF2A1, ZNF570, TCEA1, CHD8, KDM1A, ZBTB11, SETD1A, FOXQ1, UBTF, BAZ2A, FHL3, ZNF136, ZNF500, YEATS2, E4F1, OGT, NR1H2, DHX9, ZNF571, GMEB2, ZSCAN32, NUCLEOLIN, CCDC59, ZFP14, NAP1L4, BATF, MAZ, SSBP2, ZNF41, BTF3, DAXX, ING2, ZNF398, RING1, GATAD2B, JUND, ZNF48, BRD3, BPTF, DAPK3, ENO1, ZBTB2, ZNF143, HP1BP3, CHTOP, BATF3, ZNF614, KAT6B, ZNF467, ZNF296, WDR77, PSIP1, E2F3, RERE, ZNF236, TLE3, ATAD2B, SPDEF, ZNF383, SREBF2, MAFG, ZNF599, TCF19, ZNF45, TBPL1, ACTL6A, SIRT6, ZNF282, EYA3, ELL, NPAT, ZNF362, ID2, NELFE, E2F4, ZNF254, TFAM, ZNF746, ZNF429, KMT2D, ZNF207, ZNF420, PATZ1, WDR82, HCFC1, E2F2, THRAP3, NOC2L, MEIS2, PRMT6, ZNF836, BRCA1, ZBTB7B, STAT1, ANP32A, BHLHE41, NFATC1, ZNF146, CNOT6, ZNF621, TAF5L, TCF3, ZNF566, MLXIP, AHR, ASF1B, KLF16, ZNF142, MTA2, EPAS1, ZNF721, UBP1, ZNF546, STAT6, ING3, SIRT3, YWHAB, SUV39H2, CREG1, AURKB, NKX3-1, KLF7, ZNF529, PRRX1, RNF2, BAZ1B, ZNF43, PA2G4, RBM14, JMY, PHIP, ZNF100, ABL1, FOXP1, ZNF557, SOX4, TADA1, PEX14, EZH2, ZNF17, SHOX2, ZBTB6, RAD54B, MBTD1, REPIN1, ZNF117, ZNF253, GTF2E1, BRPF3, ZNF134, MEAF6, MEF2A, MYBBP1A, NRBF2, ESRRA, SMARCD2, ILF2, ZNF302, RUVBL2, ZNF461, ZNF470, CBX2, SNAI2, SOX13, PML, MXD3, TRIM16, TAF11, VPS72, CTCF, SRF, WDR5, ZNF227, ZNF182, ZFP91, WWTR1, MTA1, PRDM1, PURB, ZNF286A, PQBP1, ZNF764, PRDM4, CDYL, ZBTB38, RNF8, ZNF777, NR3C1, ARID2, ZNF44, KAT2B, SP100, NFKB1, ZNF431, ACTB

Column: 41598_2022_7744_MOESM2_ESM.xlsx-Feuil1-Unnamed_4
Caption: to the two datasets were pre-selected for model computation (Fig. 2a, b and Table **S2**)  Supplementary Information 2
Genes (581): ZNF320, SRF, MEAF6, NFXL1, ZNF652, CAMTA2, ZNF395, THRAP3, ASF1B, ZBTB20, ZNF141, ZNF263, CIC, ZNF431, HMGA1, WDR82, NOC2L, GABPA, NFE2L2, AHR, ZNF362, NAB2, HOXC9, ZNF345, CNBP, ZNF611, ZNF24, ZNF791, PPARGC1A, ILF2, E2F3, DAPK3, ZNF296, ZNF565, PRDM8, ZEB2, ZNF639, ZNF100, MAFF, CDYL2, MED25, PQBP1, BATF3, ZNF324, BRCA1, ZNF302, UBE2N, RING1, MTF1, ZNF552, ZNF493, FOSL2, TSC22D4, ZNF512B, EID2, GTF2F1, TFPT, TCEAL1, BRPF1, PBX1, TFAP4, TCF7L1, PELP1, NR3C1, ZNF675, PHB1, DNAJC2, ZNF408, SUPT6H, KDM1A, ELP3, MYBL2, SKI, CDK9, WDR77, ZBED3, BPTF, NFIX, ACTL6A, CITED2, LDB1, DMAP1, FOXF2, MYC, TAF4, TAF4B, IKZF4, ARID3B, CDC5L, TLE5, ASF1A, GTF2B, PNRC2, FOXP1, OGT, ZNF484, ZNF335, SIRT6, PAF1, BRD7, SUPT5H, HAT1, ZNF133, ZXDB, GLIS3, ZBTB7B, ELF4, E2F1, ZNF875, KMT2D, SIX4, H2AZ1, FHL3, RXRB, ZNF28, ZMYND8, RAD54B, MDM4, ZFP91, PHF1, ESRRA, XBP1, ZNF467, MBD4, ZKSCAN8, EP400, USF2, ERF, KLF10, BAZ2A, KLF12, RBM14, TBX1, NUCLEOLIN, TRIM28, PIAS4, ZNF671, MED8, IRF3, CHTOP, CLOCK, ZNF800, ZNF446, ZBTB38, FOXQ1, SETD1A, CREG1, MLLT1, PEX14, ARID5A, HP1BP3, CARM1, ETS1, DEK, ZNF701, ANP32B, SNAI1, AFF3, ZNF621, ZNF644, TAF6L, SAP18, ZNF528, NCOA7, MBD3, ELL, RBAK, PRDM4, FUS, HSPA1B, FHL2, CEBPB, PRDM11, ZNF14, MAML1, HDAC8, ZNF136, SOX12, DDX21, ZNF569, ZNF416, PHF12, MITF, HDAC9, MBTD1, MNT, MYSM1, ZNF367, ZNF524, ZNF700, CDC73, CTBP2, PPARG, ING5, TOX4, ITGB3BP, NIPBL, TGFB1I1, SP2, PITX1, MNAT1, SUB1, ZFP1, ZNF860, ZBTB17, EZH2, AIP, ZNF223, ATF5, TEAD4, NPAS1, SIN3B, ZNF780B, E2F5, NFATC1, ZNF143, ETV1, JMY, HTATSF1, SIRT2, ZNF91, TCF19, SFPQ, MED27, YY1, GLIS2, HMGN3, ZNF341, NELFB, SERTAD2, GMEB2, PIAS3, SP3, PA2G4, ATF7IP, TMF1, TRIM32, BRMS1, MLXIP, SLC30A9, PMS1, BTF3, IRF1, ETV5, PLAG1, E2F4, GLI4, RNF141, ZNF443, CCNK, ZNF354A, PHF10, NFKB2, ZNF468, NFKB1, MED15, SMAD3, ZNF426, ZBTB22, CDK8, CHD1, ZNF579, MXD4, ZNF48, ZBTB7A, RNF168, ELP4, KLF13, JMJD1C, ZFX, CHMP1A, BAZ1A, CBX7, NKX3-1, STAT6, ZNF567, PRDM2, ZNF277, KAT6B, CCNT1, BLZF1, CXXC1, CBFB, ZNF84, VEZF1, ZNF813, SNAPC4, TARBP1, ZNF142, NAP1L4, ZNF414, ACTB, MEN1, SSBP2, ZNF124, SUPT3H, TRIP11, EAPP, SSRP1, HCFC2, ZNF641, SREBF2, NFIL3, JUNB, RUNX1, INO80B, UBTF, NR1H2, ZBTB48, RXRA, SIX5, TTF1, INO80, NIF3L1, CNOT7, ZNF519, ZNF500, SMARCA1, CNOT1, ZNF398, CBX3, ZEB1, ZNF440, WAC, FOXO4, TSPYL2, SMARCA4, SPDEF, REPIN1, HMGB3, ZNF710, HSBP1, MAML2, TFAM, ZNF76, ZNF607, ZNF708, ZFP69, RBX1, ID2, ZNF304, MEF2D, ZNF146, ZBTB14, TCEA1, HMGA2, CHD6, MYBBP1A, CTDSP1, BCLAF1, PCBD1, TP53, FOSL1, ZNF10, KDM5B, ZNF420, PATZ1, ZNF93, NR2C1, MAML3, EPC2, TAF1C, ZNF692, SP1, ZNF43, HSF1, E2F2, ATF6, ZNF583, ZNF646, ZNF148, SAP30, SUPT16H, UBE2A, BRD3, CRTC1, ZNF680, ZNF44, NFKBID, PCGF6, SIRT7, MTA1, MXD3, RCOR3, NFE2L1, NPAT, RYBP, RAN, E2F7, ZNF182, ZNF74, RBL2, KLF16, ZNF785, PREB, ZMIZ2, KDM8, TAF1B, ZNF589, SKP1, ZNF629, ZBTB3, CREBBP, NR2F6, PMF1, TFEB, ZNF821, ZNF319, CALCOCO1, GMNN, ZNF207, RLIM, PRPF6, DAXX, MBD1, STRAP, HMG20B, MZF1, ARID3A, WWTR1, ZNF282, ZNF600, NR4A1, HSPA1A, DNTTIP2, MORF4L1, ZNF23, RNF2, MECOM, PSIP1, AURKB, SCAND1, NFIA, FOXP2, SETD7, ZBTB40, HCFC1, ZFP30, ZNF682, PYGO2, E4F1, NPM1, GTF2H2, ZNF292, RB1, ZNF83, FIZ1, ZNF429, ZNF101, DNMT1, CBX4, TCERG1, ZNF814, MLLT10, CHAF1A, ZNF174, NMI, CBX8, PRDM1, MTF2, SAP30L, SOX4, EPAS1, TCF3, PBX2, ARID2, DDX5, ZNF606, ZBTB8A, KDM6B, ZNF236, ZFP14, TRIM25, USP22, KLF11, TFDP1, SOX13, KAT5, REST, GTF2A2, KLF3, GATA3, MAFK, ZNF213, SS18L1, APEX1, CDYL, ZNF251, ZNF761, ATRX, SMARCD2, ZBTB45, ZNF628, DBP, GTF3A, HDAC10, TADA1, MAZ, BBX, IRX3, ZXDC, PML, ZNF841, ELK1, ZNF570, ZNF496, MYNN, CEBPD, ATAD2B, SPEN, CTNNB1, ZNF165, ZSCAN12, ZNF577, ZNF418, ZNF718, TEAD1, SSBP3, CAMTA1, ZNF777, INO80E, NFIC, ZNF490, MED6, SMARCA5, ZNF205, ZNF444, PTTG1, RFX1, TLE3, ZNF823, RUNX2, MED7, RUVBL2, ZNF85, ZNF790, SMARCD1, ASXL1, WDR5, ZNF668, STAT3, TCEA2, ZNF587, ELK4, EDF1, ZNF516, ZNF189, ZNF568, BCL9, HDAC2, EED, ZNF354C, ZSCAN32, CNOT3, ZNF808, GTF2H4, SNAPC2, ZNF526, PPRC1, SETD1B, MTA3, GTF2IRD1, ZNF688, NFX1, DRAP1, ZNF829, YWHAB, CRTC2, ZNF71, HSF4, ZNF547, ZNF592, ZNF764, ENO1, SUV39H2, ZNF614, SMYD2, BRCA2, ARID1A, PHIP, TOX2

Column: 41598_2022_7744_MOESM2_ESM.xlsx-Feuil1-Unnamed_5
Caption: to the two datasets were pre-selected for model computation (Fig. 2a, b and Table **S2**)  Supplementary Information 2
Genes (582): ZNF236, PCGF6, AFF3, JMJD1C, BRCA1, KLF11, ZNF568, ZBTB17, CBX7, ZNF467, ZBTB8A, TCEA1, PBX1, ZNF44, ZNF614, MITF, TFPT, ELP3, MORF4L1, ZNF367, NPAT, ZNF565, RLIM, ESRRA, ZNF813, NIF3L1, ZNF611, ZNF484, NFATC1, AIP, HDAC2, MNAT1, KDM6B, BCLAF1, PPARG, MAML3, ZNF93, E4F1, SMARCD1, ZNF718, TFDP1, ZNF512B, RNF141, ZNF600, PRDM8, RCOR3, CCNK, TAF1B, NFE2L2, CTBP2, DBP, NPM1, JUNB, ITGB3BP, NFIC, ZNF429, ZNF777, ZNF10, ZNF23, AURKB, ZFX, E2F7, DNAJC2, ZNF547, ZSCAN12, NAP1L4, ARID5A, ZNF324, CARM1, FHL3, ELL, ZNF304, CBX8, TTF1, CNOT7, FOXP2, KLF13, SAP30, PPARGC1A, ZNF814, IRF3, DAPK3, AHR, ZNF860, MTA3, TSC22D4, ZBTB20, ZNF444, ZMIZ2, EDF1, H2AZ1, KAT6B, MYBBP1A, IKZF4, ENO1, ZNF362, CAMTA1, CBX3, DRAP1, HDAC9, SUPT5H, GMEB2, MED6, WDR5, SSBP2, ZNF791, SFPQ, HDAC10, ZNF117, ATF7IP, MED7, MNT, NFKB2, YWHAB, MBD1, GLIS3, ID2, RNF168, ZNF841, CRTC1, CNOT1, PRDM2, KMT2D, CREBBP, MAFF, KLF10, ZNF692, ZNF629, MECOM, MED15, ZNF408, EZH2, ARID3A, ZNF652, MED27, MBTD1, ZNF583, EPAS1, FOSL1, TADA1, FOXF2, RBX1, MEN1, YY1, DDX21, ZMYND8, ZNF688, ZNF263, RBAK, ZNF320, ZNF528, ZXDC, BRD7, RAD54B, CHD6, CEBPD, TAF4B, ZNF345, SS18L1, TOX4, ZNF577, PHB1, SMAD3, ZNF426, TP53, PRDM1, MXD4, ZNF710, ZNF141, ZNF395, TSPYL2, EP400, IRX3, RUNX2, SERTAD2, SOX13, SKP1, BCL9, ZNF823, SP1, MTF2, ZNF420, SSRP1, ZNF48, PREB, ZNF589, ZNF468, ZNF28, SAP18, GLI4, TEAD4, TLE3, CHTOP, ZNF277, BAZ2A, CTDSP1, SAP30L, ELF4, HMGB3, ZBTB14, ZNF189, CITED2, RUNX1, PRDM11, ZNF800, ZNF780B, GTF2H2, NFE2L1, TAF4, MAZ, ZBTB38, TCF7L1, EED, WAC, ZFP14, ZNF174, ZFP69, GTF2B, PATZ1, ZNF490, NFIX, ZNF100, HMG20B, PLAG1, ZNF570, NR2C1, CLOCK, E2F3, SETD1A, ZNF213, ATAD2B, EAPP, ZNF182, ZXDB, ZNF606, TRIM28, TCEA2, CDYL, ZFP1, TRIM32, RXRB, SUB1, BRD3, EPC2, ZNF680, TAF6L, PMS1, TLE5, FOXQ1, CEBPB, SIRT2, KLF3, RB1, ATF5, RBL2, TOX2, STAT3, SPDEF, LDB1, SIRT7, ZNF524, ZNF414, ETS1, ZNF76, SIX5, ZNF431, MLLT1, PHF12, HP1BP3, ZBTB48, E2F1, ZBTB7A, NFX1, BLZF1, MED8, HOXC9, BRCA2, NMI, SUPT16H, MBD4, FOSL2, SNAPC2, CIC, HMGA2, CBFB, DEK, UBE2A, GMNN, HCFC2, ZNF91, ZNF500, VEZF1, NR1H2, DAXX, CREG1, ERF, WDR82, ZFP91, ZNF607, ZBTB3, SNAI1, NKX3-1, FOXO4, TCF3, ZNF790, SIRT6, ASXL1, SNAPC4, ANP32B, TFAM, FHL2, ING5, PPRC1, SUPT6H, SMARCA4, DDX5, ATF6, ZNF493, SKI, ACTL6A, TARBP1, OGT, ZNF133, MAML1, BPTF, NUCLEOLIN, ZNF646, SIX4, ASF1B, PML, REST, BATF3, NFIA, NFKBID, ZNF101, TMF1, FUS, CNOT3, MYSM1, STAT6, ZNF292, MZF1, NR3C1, PCBD1, SUPT3H, ZNF165, ZNF708, NAB2, ZEB2, TBX1, UBTF, ZNF398, PEX14, BRMS1, HAT1, ZNF24, PTTG1, ZNF282, ZBTB7B, NIPBL, SP2, NOC2L, DNTTIP2, CNBP, ZNF335, CXXC1, ZNF136, ZNF587, HMGN3, MEF2D, E2F4, RUVBL2, ZNF526, KLF16, PNRC2, ZNF416, NFXL1, CDC73, ATRX, MTA1, ZNF701, DNMT1, ZFP30, INO80, THRAP3, MYC, NPAS1, HSBP1, SSBP3, ZNF761, HCFC1, SLC30A9, PRDM4, RXRA, TCEAL1, BTF3, ZKSCAN8, ZNF644, ZNF440, SREBF2, ZNF84, CALCOCO1, SOX4, TRIP11, TFAP4, ZEB1, MTF1, PHF1, NFIL3, ZNF764, ETV1, GTF2F1, EID2, PMF1, XBP1, ZNF302, ELK4, TCF19, ZNF592, MYNN, ARID2, ZNF496, ZNF251, PAF1, ASF1A, PBX2, RFX1, CDK9, MXD3, ZNF83, ZNF446, ZNF785, UBE2N, FIZ1, MYBL2, RNF2, SOX12, HTATSF1, TGFB1I1, MED25, GTF2A2, CTNNB1, PRPF6, CDC5L, ZNF628, ZNF142, ZNF829, SMARCD2, GABPA, HSPA1B, ACTB, RYBP, STRAP, ZNF74, ZNF675, SPEN, MEAF6, CHD1, PA2G4, TAF1C, PELP1, PQBP1, GLIS2, GTF3A, ZNF569, PITX1, SETD7, IRF1, PYGO2, ZNF207, ZBED3, ZNF641, SETD1B, ZNF319, ZNF443, ZBTB22, SMARCA5, TCERG1, KLF12, HSF1, ZNF418, NCOA7, ZNF146, NELFB, ILF2, ZNF639, HSPA1A, ZNF567, ZNF875, ZNF223, HDAC8, SRF, ZNF14, RING1, ZNF71, SIN3B, ZNF354A, MBD3, FOXP1, KAT5, ZNF354C, GATA3, ZNF552, RBM14, SMYD2, USF2, CCNT1, ZNF296, ZBTB40, CDK8, DMAP1, ZNF516, MLXIP, TEAD1, PIAS3, E2F2, HMGA1, ZNF700, MAML2, CBX4, ARID3B, NR2F6, ZSCAN32, REPIN1, PHIP, SUV39H2, JMY, ARID1A, APEX1, ZNF621, INO80B, SCAND1, CAMTA2, KDM8, E2F5, MAFK, PHF10, KDM5B, TFEB, CHAF1A, ETV5, WDR77, GTF2H4, ZNF341, ZBTB45, ELK1, MDM4, KDM1A, ZNF808, PSIP1, NR4A1, WWTR1, ZNF143, ZNF205, ZNF519, ZNF821, INO80E, BAZ1A, RAN, ZNF671, ZNF668, CDYL2, SP3, GTF2IRD1, ZNF85, ZNF579, NFKB1, HSF4, ZNF124, ZNF682, MLLT10, CHMP1A, ZNF148, BBX, SMARCA1, ELP4, BRPF1, CRTC2, TRIM25, PIAS4, USP22, ZNF43

Column: 41598_2022_7744_MOESM2_ESM.xlsx-Feuil1-Unnamed_8
Caption: to the two datasets were pre-selected for model computation (Fig. 2a, b and Table **S2**)  Supplementary Information 2
Genes (317): NFIL3, NFE2L2, ETV1, ZNF552, ZNF431, ZNF621, HAT1, GTF2A2, CREBBP, EP400, TGFB1I1, OGT, REST, ENO1, PHIP, MTA1, CDYL, TCF3, DNMT1, PTTG1, SRF, ZNF304, RAD54B, PA2G4, ZNF710, MXD4, SOX13, SUPT16H, ATF6, NKX3-1, PMF1, ZFP91, JUNB, TARBP1, MLLT1, CCNT1, BAZ1A, TCF7L1, ZBTB38, ZNF146, YY1, CEBPB, PRPF6, ARID2, CDYL2, THRAP3, KMT2D, RUNX2, ELP3, MXD3, BTF3, ATAD2B, ZBTB7A, BPTF, ZNF500, PQBP1, CEBPD, HP1BP3, MNAT1, RLIM, ACTL6A, ZNF362, ZNF282, UBTF, ZNF395, GMEB2, ZNF429, ZNF416, ZNF85, HMGA1, PHF12, ZEB2, ACTB, ZNF213, ZFP14, SCAND1, PEX14, TLE3, ZNF93, UBE2A, PSIP1, NPAT, DAXX, YWHAB, SOX12, ZNF263, FOXP1, ZNF296, ZBTB3, MLXIP, RAN, ZNF528, NPM1, ELL, GTF3A, MEF2D, SSRP1, SAP18, ZNF408, MYBBP1A, BBX, RBM14, E2F4, NFIC, ZNF71, RYBP, FUS, SREBF2, WWTR1, ZNF652, ARID1A, CTDSP1, PPRC1, PYGO2, ZSCAN32, ZNF587, ERF, DAPK3, NR2F6, TRIM32, CTNNB1, ZNF182, DEK, E4F1, USP22, CDC5L, ZNF570, ZNF496, HDAC9, CRTC2, NFX1, ID2, ETV5, ZNF701, AHR, PIAS4, BRCA2, BCLAF1, FOSL1, EAPP, HMG20B, KAT5, ZBTB7B, PATZ1, BCL9, ZNF629, ETS1, MED27, ZNF567, FOSL2, NR4A1, SUPT3H, REPIN1, ZEB1, IRX3, TFAM, SPEN, NCOA7, ZNF28, ZNF790, PRDM1, AURKB, ESRRA, ZNF398, SUV39H2, ZNF668, ZNF569, INO80E, XBP1, ZNF607, CBX8, ATF5, ASXL1, ZNF48, NFKB1, HSF1, MAFF, KLF10, SLC30A9, TADA1, ZNF829, MED8, MEAF6, ZNF335, MEN1, ZNF207, WDR82, INO80, ZFP30, TLE5, ZNF426, H2AZ1, PRDM4, ZNF841, SIRT6, SMARCA4, DNTTIP2, APEX1, EPAS1, RNF2, JMY, ZNF418, HDAC2, CHTOP, ZNF467, ZNF205, ZNF493, NELFB, CDK9, ZNF708, JMJD1C, PREB, NUCLEOLIN, CNOT7, FHL3, RUVBL2, ZNF444, ZNF142, ZNF292, SERTAD2, FOXQ1, SMARCD1, NOC2L, NR1H2, SKI, RING1, WDR77, ZNF777, SOX4, DDX21, ZNF143, ZNF236, SETD7, DDX5, MAML2, HMGB3, ZNF692, MYBL2, WDR5, KDM5B, NR3C1, ZNF136, ATRX, BRD3, ZNF367, KLF16, GMNN, TAF4, UBE2N, PHB1, KLF11, SETD1B, MAZ, CREG1, FHL2, BRMS1, ZNF512B, ZNF614, EPC2, SSBP2, BRCA1, NAB2, KAT6B, SP1, ZNF682, WAC, BATF3, NFATC1, ASF1B, STAT6, ZNF174, MBTD1, ZNF43, TOX4, ZNF583, ZNF24, MED6, SPDEF, E2F3, TAF4B, ZNF568, BAZ2A, ANP32B, ZNF646, E2F1, ITGB3BP, MAML1, SNAPC4, CNBP, CBX3, ZNF589, CHAF1A, NAP1L4, HCFC1, ZNF345, GATA3, EDF1, ZNF764, LDB1, EZH2, SNAPC2, PML, ZNF302, CDC73, SMARCD2, NFIA, KDM1A, SETD1A, ZNF44, PBX1, ILF2, STRAP, E2F2, TCF19, ZNF420, ZNF100, TCEA1

Column: 41598_2022_7744_MOESM2_ESM.xlsx-Feuil1-Unnamed_9
Caption: to the two datasets were pre-selected for model computation (Fig. 2a, b and Table **S2**)  Supplementary Information 2
Genes (318): PRDM4, ZNF710, NUCLEOLIN, ZNF263, HSF1, PBX1, CNBP, ZNF213, ZNF500, MXD4, IRX3, BPTF, SSRP1, ETS1, ZNF24, CREG1, TOX4, CEBPB, ZNF408, SNAPC4, PA2G4, ZNF44, ZNF345, EP400, TGFB1I1, CBX3, ZNF143, ATAD2B, AURKB, KAT5, DAPK3, ZNF621, SMARCD1, DDX5, SP1, ZNF567, EPC2, KAT6B, ZNF292, ZNF764, NCOA7, ZNF302, SERTAD2, ETV1, ZNF668, ZNF607, HMGB3, BRCA1, HDAC2, SOX4, MEN1, MAML1, BRCA2, ZNF493, KMT2D, ZNF362, ZNF43, THRAP3, DNMT1, BRD3, HMG20B, CDK9, RNF2, ZNF48, CDYL, SIRT6, PREB, RING1, ZNF569, DDX21, APEX1, TLE3, NR4A1, FUS, ZNF790, PPRC1, ZNF71, ZNF93, ZNF205, ARID2, SMARCA4, AHR, TCF3, NFKB1, SAP18, NFE2L2, MAFF, EDF1, ELL, SNAPC2, MAML2, ZNF136, NPM1, ZNF646, H2AZ1, ZNF418, RLIM, PEX14, RYBP, HCFC1, TAF4B, ZEB2, ZNF692, OGT, YWHAB, HAT1, UBE2N, ENO1, ZNF142, ZNF207, EAPP, NFIL3, ZNF552, ZNF416, HMGA1, MTA1, RUNX2, PMF1, TARBP1, STAT6, PIAS4, ID2, GTF3A, ASF1B, EPAS1, E2F4, MEAF6, CBX8, SREBF2, ZNF467, NFATC1, MNAT1, ZNF841, FOSL2, RUVBL2, NAB2, NFIC, NAP1L4, ITGB3BP, SRF, TRIM32, ZFP30, MLXIP, RAN, USP22, MED8, ZNF398, UBTF, ZNF652, FOXP1, E4F1, ZNF528, RAD54B, MXD3, E2F1, MBTD1, BCL9, NFIA, SPDEF, EZH2, ANP32B, PRPF6, BAZ2A, ZNF587, ACTB, SOX13, WDR82, NFX1, ZNF182, CNOT7, MED27, GMNN, ASXL1, TLE5, LDB1, ZNF589, WWTR1, ZNF420, FHL3, ZNF701, KDM1A, ERF, ZNF296, ZNF570, E2F2, ZBTB3, TFAM, NR2F6, CCNT1, ZSCAN32, TADA1, PHIP, ZFP14, NELFB, HDAC9, FOSL1, ZBTB7B, SOX12, PTTG1, SLC30A9, ZFP91, ZNF682, REPIN1, PATZ1, CRTC2, SKI, SETD1B, ESRRA, MAZ, CDYL2, PSIP1, NPAT, KLF11, PRDM1, ZNF335, ZNF444, ZNF777, BTF3, MLLT1, TCEA1, ZNF568, SUPT16H, SUV39H2, ATF6, XBP1, CTNNB1, ILF2, NKX3-1, SUPT3H, SMARCD2, MED6, CDC5L, MYBL2, STRAP, ZNF395, KDM5B, ARID1A, SETD1A, NOC2L, WAC, ZNF429, BBX, JMY, ZNF708, ZNF829, TCF7L1, CTDSP1, PYGO2, DNTTIP2, BRMS1, HP1BP3, ZNF614, SETD7, GMEB2, ZBTB7A, ZNF496, NR1H2, DAXX, TCF19, ZNF146, ATRX, CHAF1A, PHB1, TAF4, BATF3, PQBP1, ZEB1, SPEN, ETV5, ZNF117, INO80E, CEBPD, ZNF174, GATA3, NR3C1, CHTOP, MYBBP1A, ZNF512B, JUNB, FHL2, PHF12, ZNF583, E2F3, ZNF426, ZNF28, KLF10, RBM14, ZNF431, CDC73, ZNF282, FOXQ1, JMJD1C, UBE2A, GTF2A2, ZNF85, ZBTB38, KLF16, BCLAF1, ATF5, SSBP2, ACTL6A, ZNF304, WDR77, SCAND1, INO80, ZNF367, ELP3, WDR5, YY1, DEK, ZNF236, CREBBP, ZNF629, REST, ZNF100, MEF2D, BAZ1A, PML

Column: 41598_2022_7744_MOESM5_ESM.docx-0-36b4
Caption: in MDA-MB-231 cells treated by a siRNA targeting SET7. Two siRNAs targeting SET7 (Table **S5**)  Supplementary Information 5
Genes (30): PHACTR1, PHLDB2, PPM1E, SAMD12, NOP2, RAI14, NUDT19, NDUFAF4, SETD7, USP16, LMNB1, ESRRA, ESM1, NALF2, BRCA1, POP1, BDH1, SNCAIP, MYBBP1A, CLUH, CLPB, SAMD4A, CELF1, SINHCAF, NFKB1, CHCHD10, KLHL18, GOT2, DDX21, TMEM120B
